Paper: PMC11116609
Source: Rummagene, which extracts columns of genes from supplementary tables. Genes are given as human symbols even where the study used another organism, and not in the table's order.

Column: Data_Sheet_1.PDF-0-Marker
Genes (6): NCAM1, IL3RA, CD19, PTPRC, CD14, CD4
